Paper: PMC13727517
Gene lists read by software from the paper's tables and supplementary files (Rummagene). Names were converted to human gene symbols, whatever the organism studied; row order is not kept.

Column: Table1.xlsx-S4c_EMT_marker_expression-gene
Genes (38): ACSL4, APAF1, BAX, BCL2, BCL2L1, BIRC2, BIRC3, CALR, CASP1, CASP3, CASP7, CDH1, CDH2, CXCR4, CYCS, EPCAM, FN1, GPX4, GSDMD, HMGB1, HSPA1A, IL18, IL1B, KRT18, KRT19, KRT8, NLRP3, P2RX7, PTGS2, SLC7A11, SNAI1, SNAI2, TFRC, TWIST1, VIM, XIAP, ZEB1, ZEB2

Column: Table1.xlsx-S8a_LR_coexpression-ligand; Table1.xlsx-S8b_LR_state_contrasts-ligand
Genes (18): ANXA1, CALR, CCL2, CCL20, CD274, CXCL12, CXCL16, FN1, GAS6, HMGB1, IL18, IL1B, LGALS9, LTB, MIF, SPP1, TGFB1, VIM

Column: Table1.xlsx-S8a_LR_coexpression-receptor; Table1.xlsx-S8b_LR_state_contrasts-receptor
Genes (18): AGER, AXL, CCR2, CCR6, CD44, CD74, CXCR4, CXCR6, FPR1, HAVCR2, IL18R1, IL1R1, ITGAV, LRP1, LTBR, PDCD1, TGFBR1, TLR4
